Paper: PMC3927724
Source: Rummagene, which extracts columns of genes from supplementary tables. Genes are given as human symbols even where the study used another organism, and not in the table's order.

Column: v1.xml-Table_2-Human
Genes (5): CYP2C18, CYP2E1, CYP2B6, CYP2C9, CYP1A1
